Paper: PMC10894237 (part 1 of 23)
Gene lists read by software from the paper's tables and supplementary files (Rummagene). Names were converted to human gene symbols, whatever the organism studied; row order is not kept.

Column: 41467_2024_45902_MOESM1_ESM.pdf-16-Unnamed_0
Genes (10): CIT, MKI67, CDH4, SMC4, TOP2A, CENPK, HELLS, CENPE, CENPF, ASPM

Column: 41467_2024_45902_MOESM1_ESM.pdf-16--1
Genes (15): TGIF1, POU4F1, TBX15, DMRT2, FOXO1, HEYL, MYOD1, SIX1, ID3, SOX8, PROX1, MYOG, PEG3, TSHZ3, NFIB

Column: 41467_2024_45902_MOESM4_ESM.xlsx-Tab2_SEA_In_Silico_Screen-Unnamed_6
Genes (45): TGFB1, BCAT1, SENP7, GPR139, KDM2A, KCNK3, AGTR1, KDM5A, MITF, METAP1, KDM4A, KDM4E, KCNN2, KLF5, ADORA2A, CES1, HKDC1, KDM5C, SMARCA4, ALPI, CTSD, SCN10A, EPHX1, PYGM, SLC11A2, KDM6B, FTO, IGF2R, KDM4C, DGAT1, FDPS, CTSA, SMO, PRKCB, SLC6A7, KDM3A, BRD7, RBP4, GRM4, EIF4H, GRM5, SCN2A, KCNK9, CCR6, KCNN1

Column: 41467_2024_45902_MOESM4_ESM.xlsx-Tab8_In_Silico_Docking-Supplementary_Data_1_Tab8_In_Silico_Docking_of_P3FI-90_with_KDMs
Genes (6): KDM5B, KDM4B, KDM5A, KDM3B, KDM6A, KDM6B

Column: 41467_2024_45902_MOESM7_ESM.xlsx-Tab1_Myoblast_L2FC_Gene_Set-Supplementary_Data_4_Tab1_Myoblast_Genes_Patel_et_el_Developmental_Cell_2022
Genes (266): SLC25A6, LTBP1, TPT1, MTMR7, RPS11, RPS7, SULF2, CDK6, RPL4, DNM3, ARHGAP11B, PDGFC, PTPRT, KCNIP1, MT-ND2, ARHGAP26, NFIA, ATRNL1, AUTS2, RPS13, PKP4, MIS18BP1, TUBB, AMBRA1, MT-ND4, PLD5, GAPDH, ZNF804A, RPL6, RPL34, ITIH5, IL17RD, RPS14, PSMA1, RPS9, RYR2, MAGI1, RPL3, RPL23, SNTG2, CPSF6, DHFR, RPL37, CNKSR3, RPL14, MKI67, MCTP1, MEST, RPS15, SCN9A, DLGAP2, SORCS1, MT-CO2, POLQ, RPS24, RPS18, RPS4X, NFIB, RPS19, CDH4, CHCHD3, RPL38, HNRNPA1, RPS27A, SSBP2, PRKD1, CHN1, EEF2, WWOX, VIM, HMGA2, PAX7, NELL1, RPS27, SGMS1, RRM2, DISC1, DOCK10, KANK1, GNAS, ATAD5, XKR6, RPL8, ABTB3, RPL11, PRKCE, RPS8, CHRM3, RPL30, NACA, LINGO2, DLGAP1, RPS6, BMPR1B, DACH2, MYO1E, PLEKHA7, BCL2L14, ZNF90, SRRM4, RNF150, PTMA, RPL37A, GPHN, EZH2, NAV2, RPL29, NUCKS1, SLC35F3, MT-CYB, BMP5, RBFOX1, NCKAP5, RPS20, RPL27, RASGRF2, MT-ND3, RFC3, RPS3A, EYA2, RPS25, RPL13A, CENPK, DIO2, NSD2, RPL19, RPL35A, APOO, C21orf58, RPLP1, ARHGAP15, RPL27A, PRKAG2, RPL7A, RPL7, SYNE2, ADGRV1, ROBO2, ASPM, LRFN5, LHFPL3, CDHR3, RPL13, PTCHD4, RPLP2, DCC, CSMD1, TENM3, RPL32, ANKS1B, RPL41, KCNQ5, RAD18, ZMAT4, FAT3, RPL36, PDE10A, RPL10A, SOX4, NTRK3, ZNF536, SPOCK1, RPL10, DACH1, EEF1A1, NLGN1, HELLS, PRIM2, HPSE2, RPL5, ACTG1, RPLP0, CADM2, RPSA, TMSB10, FOXP1, JAKMIP2, TUBA1B, PDE3B, NOS1, CIT, WSCD1, HMCN2, MT-CO1, MT-ATP6, RPS16, SLC38A1, RACK1, AOPEP, GABRB3, CACNA1A, FGF14, TXNRD1, SPATS2L, RIMS2, FGFR4, RPL28, RPS5, VGLL3, DIAPH3, SLC22A3, RPL15, RPS23, CREB5, GRIP1, RPS3, SMC4, ZRANB3, OOEP, GALNTL6, GNGT1, HSP90AA1, CCDC3, APP, CACNA2D3, RPL21, MARK1, AFG2A, BAIAP2L1, NRG3, GPC3, NKAIN3, MPPED2, PDE4B, CENPF, RANBP17, EYA4, TMEM132B, SSH2, CEP128, H4C3, KIRREL3, RPL35, HSP90AB1, MT-CO3, KCNIP4, RPL18, TFAP2B, ATAD2, CENPE, ST6GALNAC3, TOP2A, KLHL29, LRRTM4, SPC25, CUX2, IGF2, ALK, SEMA5A, DPP10, IGFBP2, GAS2, BRIP1, NNAT, RPS2, XRN1, ROBO1, MMS22L, GPC6, RPL23A, ZNF704, TLN2, TMEM132D, RPSA2, XPO5, RPS12

Column: 41467_2024_45902_MOESM7_ESM.xlsx-Tab2_Myocyte_L2FC_Gene_Set-Supplementary_Data_4_Tab2_Myocyte_Genes_Patel_et_el_Developmental_Cell_2022
Genes (385): CBR4, MACF1, PPM1H, KCTD16, CHRNB1, FRMPD1, MYOM3, AFAP1L1, SLC4A4, FNDC5, KANK4, FOXP2, ASIC2, CAP2, ITGB6, LAMA5, CCDC39, ATP1B3, TPM3, CXCL13, MYH8, ZC2HC1A, HS6ST2, SYT17, NFASC, TNIK, PRKN, RALGPS2, BEST3, RNF217, BIN1, SAMD3, WWTR1, CBLN2, CELA2B, ANK3, EPB41L2, CACNA1S, ITPK1, MYL1, SESN1, GYS1, KIF26B, PLCL2, DTWD1, LDB3, IL7, DENND1A, MICU1, TACC2, ALPK2, TSPAN12, NKAIN2, MAP2K1, HDAC9, SCN3A, MCU, PALLD, ELAVL2, PRKCH, XRN1, PKIA, RGR, CRADD, TRIM55, PTGFR, CHRNG, ABR, SYNPO2, SKP2, NIN, ANKRD1, BLCAP, FOXO1, CHRND, ZNF106, ACTA1, DIO2, MYPN, ENAH, SERPINI1, ANTXR2, PPM1E, MUSK, DYNC1I1, ZNF521, HIVEP2, REEP1, PRUNE2, PRKAR1A, ANKS1A, MYO18B, STK10, INPP4B, DOCK9, FILIP1, MYO10, VASH2, NRCAM, ARHGEF7, RUBCNL, SELENOW, GPC4, RBM20, CASQ2, UBE2E3, RTN4, MTHFD1L, STARD13, KCND3, ASB5, MYL11, LRRN1, ABLIM3, DST, ELMO1, MARCHF3, ST6GALNAC5, BCAR3, QKI, PGBD5, INPPL1, ITGA6, SYT1, PSEN2, ACVR2A, SLC24A3, MYLK4, TNFRSF19, SORBS2, KIFC3, ZC3H12C, NALF1, SGCD, SLC38A6, ADCY2, WDR44, MICU2, GEN1, KCNQ1, ARHGEF6, SEMA3D, TTN, QTMAN, MLIP, FBXO32, SRGAP2, TNNT2, B4GALNT3, UNC45B, LIMK2, LRRFIP1, PDLIM3, COBL, SMYD1, LRBA, ARPP21, TRIO, FAM227B, PXN, DNAH17, PLXNA2, PTPRD, MTSS2, ABAT, DAPK2, SRPK3, DTNA, SUMF1, RBM24, TEAD4, MNAT1, AKAP9, SMOC1, SPTAN1, SASH1, EPHB1, RBFOX2, ADAM12, RIPOR2, ABCC5, EML6, MYO16, RIN2, PDE4DIP, KIF1B, ATP2B1, SPAG6, CNOT6L, TNNI1, FGD4, LAMA2, ACTN2, LMO7, PLS3, RGS7, MAMDC2, CD36, CNTN5, MED13L, ANK2, ATP2A2, NCALD, TGFB2, SPG21, NPNT, NR3C2, PDLIM5, VAV3, CKB, DAG1, KCNN3, RELL1, CDH15, ENPP6, SMC6, JAM3, DRC11, CASZ1, HIP1, AGBL1, PGM5, ZSWIM6, CCDC141, MYOZ2, FSTL4, CHD7, SEPTIN4, MYH3, ADGRA1, DLG2, TP63, COQ8A, TMEM38A, ANKRD44, DYSF, ARHGEF3, NR6A1, CLCN5, ACTC1, MYL4, STIM2, RBPJ, H2AC6, CDH13, RNF150, NCOA1, GRIN3A, GPC1, SLF2, FGF7, TMCC1, BCAT1, UNC80, CD82, DCLK1, WSCD1, SRL, MEGF10, STAC3, NEB, MYOM1, RHOBTB3, COL18A1, LIMCH1, DDX60L, SDK1, TBC1D1, SAMD4A, CHN2, CASS4, CHST11, CCSER2, OLFML2B, TTC3, FHOD3, ANKRD10, CCSER1, LRRFIP2, SEL1L3, PITPNM3, ABLIM2, NDUFB9, MLLT3, NEXN, LIMA1, MYOG, FBXL17, CTNNA3, CACNA2D1, TRDN, PLCE1, KREMEN1, SIRT2, ARHGAP39, NES, ZNRF2, RYR1, SHROOM3, A2M, TULP4, OBSCN, TMEM108, MYH7B, CNR1, SNTB1, CCNG2, KREMEN2, PGCKA1, PAK3, SYNE1, DMPK, SDK2, SEMA6A, SETD7, ACOT11, LZTS1, MEF2C, EIF4E2, SOX6, DPP6, SLC24A2, TNNT3, RFLNA, CORO1C, CLSTN2, ERBB3, PPFIA4, ASTN2, AKAP6, KIAA1217, MTSS1, ABLIM1, COL25A1, HCN1, NCAM1, PPP1R12B, RASSF4, SEMA6B, PLD3, SPTBN1, SVIL, RRAS2, TRAM2, WNT9A, PCDH15, JPH2, OLFML2A, CELF2, ACYP2, BICDL1, HIPK3, ESRRG, TMCC2, PLXNA4, MPPED2, DGKB, MAP2, DES, MAML3, CAV3, CYB5R1, DMD, PRAG1, SCN3B, UBE2E2, HES6, HS3ST5, DEPTOR, C12orf42, PDZRN4, CADM2, RUNX1, CACNA2D4, AKAP13, TTLL7, DNAH14, EFTUD2, FGF13, MSI2, CHRNA1, FRAS1, ARHGAP24, CTNNA2, SHISA9

Column: 41467_2024_45902_MOESM7_ESM.xlsx-Tab4_Cluster_1_Dif_Genes-Supplementary_Data_4_Tab4_Differential_Gene_Expression_Cluster_1_v_Rest
Genes (94): BSG, ISG15, CTSA, TTN, GGCX, MARCKSL1, CDK6, AXL, MYL11, HNRNPA2B1, H2AC20, CDC42, SLC25A5, MT-ND6, RPS4X, TMED9, LGALS3BP, LRRC75A, RPL10, IGFBP2, BCAP31, TNNT1, COX7C, KPNA2, FLNA, YWHAE, BEX1, LRRC17, IL32, TMPO, AURKA, PPP1CB, MKI67, CENPF, CAV2, CTNNB1, RPL31, C1orf56, CAPZA1, ATP6AP1, TOP2A, EIF5A, PHLDB2, CNN3, SYNC, MEF2C, LAGE3, MT-ND5, NUCKS1, METRN, UBE2C, TPX2, S100A2, CD63, ENAH, SET, COX7B, NUSAP1, PPP3CA, DDX5, NAA10, RPL39, HES6, NEB, HNRNPH3, LGALS1, HNRNPH1, FNDC5, CPA5, HNRNPU, PCM1, CST3, PRC1, SPARC, MYL1, NUCLEOLIN, MT-ND1, HNRNPD, H1-2, H3C4, RPS23, JPT1, SSR4, TOP1, TRA2A, HP1BP3, CD81, TBL1XR1, ASPM, CBX1, SOX11, UBE2E3, RPS12, HMGB2

Column: 41467_2024_45902_MOESM7_ESM.xlsx-Tab5_Cluster_2_Dif_Genes-Supplementary_Data_4_Tab5_Differential_Gene_Expression_Cluster_2_v_Rest
Genes (114): MT-CO2, DICER1, SACS, NIN, CENPE, NUCLEOLIN, CDC42SE1, XRN1, KIF4A, MACF1, ACTG1, MAT2A, EEF1D, MAP1B, ASPM, HP1BP3, HMMR, CALR, SYNC, ADNP, RPL34, MT-CO3, SMCHD1, PEG3, C1orf56, PCM1, APLP2, DST, ZNF638, RPS15, HNRNPA3, LRRC17, CCND2, HNRNPH1, NFIB, CHD4, PPP1CB, TOP2A, ST6GALNAC2, MYH9, EIF4EBP1, EIF4G2, AXL, SFPQ, PTPRD, EIF4G1, CENPF, MYL11, RPL36, TPX2, MT-CYB, DLGAP5, PRR11, YWHAE, MT-ND6, APP, CNOT9, PHLDB2, NEB, CAPZA1, MT-ND3, EIF5A, TNRC6B, LMNB1, SGO2, SMC4, RPL35A, MT-ND5, LRRC75A, CNN3, MKI67, SET, COL3A1, H1-5, CDK6, SPTBN1, GGCX, MT-ND1, CCNF, RRBP1, TTN, TMPO, TULP4, FMR1, H2AC20, RPS28, CTNNB1, KMT2A, CDC42, RANBP2, ATRX, H1-2, CANX, NONO, MT-ND2, RPS21, DDIT3, NES, PDGFA, GOLIM4, SOX11, RPS15A, MARCKS, HSPA4, PPP3CA, AURKA, HNRNPU, HSP90B1, EIF1, DDX3X, TRIP12, ARGLU1, ANLN, TPM3

Column: 41467_2024_45902_MOESM7_ESM.xlsx-Tab6_Cluster_3_Dif_Genes-Supplementary_Data_4_Tab6_Differential_Gene_Expression_Cluster_3_v_Rest
Genes (439): RPL24, UBA52, SNRPC, ATP6AP2, FAF2, RPS27, BSG, EIF3A, COX7B, PEG3, RPL36A, GADD45A, B2M, MT-CO2, SPARC, MYL12B, SERPINH1, TACC1, DST, COL5A1, EPRS1, PRKCA, HSPE1, SDHB, CST3, STC2, PLOD3, PTPRD, AKAP9, RPS27L, CMSS1, DAD1, INTS1, DICER1, CALU, BUB3, RBM8A, MT-ND1, MT-CO3, TMED9, FUS, PDIA4, PCBP2, MESD, SPEN, DDOST, MDK, ZFP36L1, MYO1C, KMT2A, TNC, LMAN2, MRPL1, TCAF1, ALG5, RPLP2, ACTG1, ACIN1, PTPRF, NFIB, SAP18, EIF4G1, NCAM1, PARM1, RPS25, UBE2G2, SRP14, MT-ND2, USP22, TCF7L1, RRBP1, JSRP1, CCND2, PBK, GLO1, PABPN1, RPL34, CHD7, ATP5F1E, TMBIM6, SNRNP200, HSPH1, LOXL2, TMSB4X, ZC3H13, SEC61G, KPNB1, EEF1B2, MACF1, DNAJC8, UGCG, ATP5F1C, ATP5PD, NES, RANBP2, CLPTM1, CCT8, TSPAN3, DAG1, NDUFA6, TXNDC12, H4C3, ANK1, GOLGB1, EIF4G3, RPS29, IQGAP1, NDUFA11, RPL30, RPLP0, APLP2, BRD3, EMC3, SSBP1, NSA2, BOD1L1, RPL38, RPS20, PLD3, SETD5, JAM3, STMN1, CD320, GRN, ZKSCAN1, RPS26, MT-ND4, MRPS21, NAV2, CLCN5, ARL6IP1, RPL26, POLR2A, AUP1, CKS1B, NECTIN2, HM13, ZYX, SEC16A, BPTF, ATP5ME, MCTS1, RNF181, LAPTM4A, FADS1, RPL6, CALM2, SACS, RCN1, RPL23A, IGF2R, MLEC, ATP5PO, GTF2I, HSPA5, HMGB1, ENC1, NDUFB3, CDC20, PRUNE2, IPO9, CHMP5, KDM5A, POLR2J3, SNRPE, POLR2L, SNRPF, ATP5MG, NEB, MAT2A, TECR, RPL32, ITGA1, TTYH3, CENPH, ATP6AP1, LSM3, TTN, RPS13, PRDX4, GANAB, MT-ND5, PCDH7, RABL6, TUBA1C, ACTN4, SMC4, UTRN, AKAP13, ELN, KREMEN2, SLC25A37, TGOLN2, ATP5MK, PUM3, IGF2BP1, SEC63, AURKA, LAMC1, RHOBTB3, IFT25, CD151, MYDGF, TRMT112, TMTC1, RPS24, SMARCA4, CDC25B, PDIA3, SUPT6H, PSMB3, ZC3H15, TMEM181, ACTN1, UBE2N, HINT1, PIGT, KTN1, MLXIP, DHCR24, OS9, THOC2, MYL12A, CHRNA1, ATP1A1, MT-CO1, CDH15, FAT1, ATP5IF1, NOP10, C1QTNF2, RPL35, ATP5MF, CDH13, TXN, NOC2L, TBCA, APP, SPC25, ANKRD11, EIF3J, TMSB15A, SMARCA2, YWHAE, TTF2, DSTN, LGALS3BP, BCAP31, GNB2, ROMO1, PXDN, SNRPD1, MIDN, FGFR1, ATP5PB, PDGFA, EIF1, CHPF, ERP29, RPL27A, RPL39, HSP90B1, PSMB2, RAB11A, FLNA, RTN4, NDUFAF2, MCAM, NDUFA1, CD81, RPL23, BRD4, ZNF704, CFL2, PSAP, HMGN2, PLXNB2, ATP5MJ, RPL31, CCDC25, MSN, GTF2H5, ATP2B1, MTF2, FGFR4, COX4I1, FUCA2, PRDX1, ANKRD17, ANK2, CYB5R1, CANX, FKBP1A, HSPB1, SSRP1, RPL35A, RPL37, MYH9, RPL22, PTTG1, LMAN1, SRRM2, METAP2, RPL21, PDIA6, COPA, P4HB, AHNAK, ERH, SRSF3, STX16, MKI67, RSL24D1, PRRC2C, THRAP3, ATP6V0B, NDUFB4, MT-CYB, MARCKS, RSRC2, KPNA2, VCAN, KANK2, LAPTM4B, COL4A2, CTSA, KDELR1, CD63, CENPE, NDUFA3, SNRPD3, RPA3, UBR4, ZEB2, CKAP4, SYNE2, NR2F2, CHD4, ANXA1, ATRX, VDAC2, NSD2, KCNN3, MT-ND3, DBN1, TCEA1, PFDN4, UBE2C, PSMA7, SPTBN1, DCAF7, MZT1, LRPAP1, HSPA8, CXXC5, FN1, LARP1, MT-ATP6, DYNC1H1, PNISR, CUX1, P3H1, PAIP2, CDK6, MTDH, AHDC1, MAN1A2, RPS11, SFPQ, CADM2, PLOD1, H1-5, CTSD, SEMA6A, ACSL3, CLTC, PMEPA1, IGFBP2, SNRPG, RPLP1, MCM6, GNG5, MPRIP, ASH1L, LIMCH1, ANAPC11, G3BP2, EFNB2, LRRC75A, EIF2S2, ITGB1, SORCS1, FLNC, SSR4, TMEM259, CSNK1E, ZNF106, MAGT1, PTMA, PCLAF, ODC1, ZNF638, RPN2, RPS21, PRRC2B, HMGB2, RPS3A, HSPG2, COX6B1, DDIT3, BAZ1B, COL3A1, ATP1B3, CALR, RPS28, LBR, SDF4, PRKDC, HNRNPUL1, SOD1, SNRPD2, FCRLA, GTF3C1, SF3B6, UQCR10, ARID1A, COX6C, DYNLRB1, ROBO1, GBF1, BAZ2A, DARS1, SLC4A2, ERGIC3, UQCRB, ADAM10, CHID1, MT2A, XPO1

Column: 41467_2024_45902_MOESM7_ESM.xlsx-Tab7_Cluster_4_Dif_Genes-Supplementary_Data_4_Tab7_Differential_Gene_Expression_Cluster_4_v_Rest
Genes (628): ZMYND8, TNNT1, PSIP1, DICER1, NAP1L1, PRPF38A, MAN1B1, PSAT1, DTNA, KHDRBS1, YTHDC1, IL1RAPL2, H3-3B, IDH3G, LAGE3, DMPK, UQCRC2, NOP56, PGK1, UGCG, GATAD1, LRRFIP1, TMEM54, KREMEN2, PGRMC1, EFNB2, HNRNPH2, CFL2, HMGB2, MARCKSL1, ARHGAP24, ZNF217, ST3GAL4, MT-ATP6, EIF5, CCNY, BCHE, FUNDC2, SCRN1, PDCD6, SNRPD3, EGFL7, KLF5, NR1D2, NUDT14, PCDH7, SLC2A4RG, RALA, H2AZ2, MEST, IFITM2, TNFRSF12A, PRKCA, DAG1, HNRNPUL1, MDK, PRRC2B, MYBPHL, ERP29, NAT14, TNNI1, SRSF10, POLD2, FERMT2, FLNA, IRAK1, DTWD1, TAF1, EIF4H, SRSF4, ADAMTS5, IGBP1, N4BP2L2, SPRY2, UBL4A, ALDH1B1, NTM, PRPS1, GAS1, TIMP2, KRT10, PPP1R14B, RTL8A, YIPF6, RBMX2, TMEM205, UBE2A, TMEM203, RPL39, SAE1, PLAU, TCEA1, FSCN1, ARPC1B, COX7B, LMO7, AOPEP, PTMS, MCM7, ACSL4, CD63, JUND, PYURF, ZNF593, SPIN1, TBCA, SLC44A2, EPHA4, ASS1, SMC3, RORA, RPL10, POLR2I, FGFR4, THRAP3, RPL36A, VEGFB, DKC1, CRIP2, MAP7D1, FCRLA, PPDPF, UBE2E3, MDH1, S100A16, MAGT1, BOLA3, FIP1L1, CCDC80, EZH2, AXL, WASF2, LGALS3BP, TIMM8A, EVA1B, HTATSF1, TSPAN33, RABL6, PSPC1, EDIL3, GTF2H5, CHCHD10, CHCHD3, TNNI2, AKAP9, RPS23, OLFML2B, NELFB, MAPK12, PDE4DIP, RBM39, SLBP, NFIA, RNF113A, PFDN4, DRAXIN, RPS2, EMC10, PBX3, PA2G4, BEX1, CKS1B, HNRNPH3, TCF7L1, NR2F2, MGLL, KLHL41, UQCR10, SELENOW, CD82, LAS1L, TAF1D, HNRNPDL, PLAT, RPS14, RPS11, PDIA6, COL1A2, POLR2F, EDF1, DMBT1, ARCN1, NSMCE1, ACTC1, FITM1, AGPAT2, RNF181, PEG3, ARL4A, PTTG1IP, TLN2, KLHL13, PALLD, TNRC6B, HRAS, PRSS12, UTP14A, ZBTB43, UTRN, ARMCX2, VAMP8, FGF8, TFDP1, NES, PKIA, CNIH2, ARMCX6, MORF4L2, OSTC, HS6ST2, MCTS1, MAP7D3, EMP2, NDUFA2, PPT1, BSG, QPRT, IFRD1, PHC2, IL21R, RAC1, AMD1, SNCA, LIMA1, SURF1, ATRX, DYNLT1, YWHAQ, MSI2, POPDC3, RPL41, HAX1, BEX3, ARPC5L, RUNX1, COPS6, SKP1, RPL38, ALDOA, ZDHHC12, NDUFA6, TSLIG3A, ROBO1, TCEA2, LDHA, ENC1, POLE3, MTDH, CALM1, VDAC1, H2AX, PAFAH1B3, NDUFAF2, BTG3, RPL7A, TMEM219, SSR4, NAP1L4, NHP2, MRPL57, SRP72, LSM5, C1orf122, ST13, PLK2, ATOH8, KMT2E, HMGB3, AGTRAP, ZFYVE16, PJA1, MCUB, BBLN, MTCH1, GNB2, ATP6V0B, AHDC1, G6PD, RPL18A, SRI, TCEAL7, ENY2, PCID2, AIFM1, MRPL52, EEF1D, ANXA5, PARM1, METRN, LGALS1, REPIN1, WARS1, TPM1, IARS1, SERINC2, SRPK2, ODC1, PXDN, PSMD10, ZFP36L1, ANK1, PRPF38B, TYMS, NAA10, FBXO17, MYL11, MECP2, PPM1G, CAPZA2, MT-CO1, GLA, SHISA9, ENO3, SEPTIN11, JUN, RPS29, TFAP2B, MT-ND2, CARHSP1, ARPC4, TPM2, FERMT3, LSR, TMSB4X, COL4A2, ISG15, IGF2, NDUFA1, SMC5, NPM1, PHF6, FXYD6, C1QTNF2, ANXA1, CRMP1, UGT2B4, CCM2, DHFR, WDR5, EMD, DARS1, CAPNS1, SPATS2L, ELOB, DDAH2, UCK1, COX7C, ATP6V0E1, TRAM1, RAN, CHD7, TSC22D2, EPB41L3, PNKP, SMARCA1, MT-CO3, COL27A1, HNRNPD, PTPN12, ANKRD12, RBIS, NCAM1, CCT6A, TCEAL4, HTRA1, RAB34, RPL8, PLPBP, COL4A1, OCIAD2, UPF3B, CLINT1, CTNNB1, LIMD2, LTBP1, DTX3, UQCRQ, VBP1, PITX3, HYI, NBPF1, WIPI2, SPARC, URM1, XIAP, SVIL, RLIM, CDC25B, H4C3, ALYREF, STC2, CTNNAL1, ARMCX3, HERC5, RPN2, TMSB10, DNAJC8, PTK7, PHACTR2, BAZ1B, PRMT2, NFIC, SNTG1, LAMP2, RPS12, RPL23, GGCX, MCAM, RRM2, MYOD1, CPA5, PHLDB2, RPL37, RPS4X, NT5C, LARP1, PLEKHO1, PBX1, SLC3A2, USP22, ARMCX1, SLC25A5, ATOX1, TPGS2, MAP1LC3A, KMT2A, ORMDL1, FNDC5, SHC1, CEP104, ENG, JMJD1C, HIGD2A, DPM2, RBPJ, RAB14, MYL6, GPX1, CPVL, NKAP, TMED4, ASAP2, DDIT3, PDZD11, CARD19, HMGN2, HINT1, HSPA5, CD151, TUBA1B, ARHGAP29, CNN3, GADD45A, C21orf58, MAP3K7CL, FRAS1, R3HDM2, TMEM165, PALMD, CDH2, FMR1, CDKN2A, SYT1, NEDD8, BUD31, MCM6, AURKAIP1, MGP, GLRX5, TCEAL9, ANXA2, RBM3, AEBP1, ID1, H2AZ1, DYNC2I2, SH3BGRL, FHL1, ECM1, MYL6B, BRD3, PSMA3, MTPN, DDX27, RAB32, IL32, CYC1, NMRK1, IFITM3, MRPL40, GAA, SERPINE2, H1-10, MYO5B, DPP7, RPS26, HP1BP3, LOXL1, TSPAN12, CDC26, ANKRD29, TMCO4, PDAP1, JTB, PPP3CA, LRPAP1, CD276, AQP1, ITGA6, SEMA6A, P4HB, MYL1, ITM2B, RPS15A, LRRC75A, ITGA1, MRPS28, RABGAP1, EIF3L, ATXN7L3B, VMA21, PID1, PLS3, MME, ANXA3, FTL, ANKS6, ARHGAP5, ARMCX5, NDUFB10, FAM50A, RTL8C, CAV2, TBL1XR1, KIF4A, THOC2, STK26, KTN1, SIRT2, MSTN, RTL8B, MYL4, FN1, TGFBR1, NDUFS6, NSA2, NCS1, PRKDC, CALU, MORC4, GDI1, TCEAL8, FAM3A, CST3, S100A2, UBQLN1, EFEMP2, LRRC17, LMCD1, IL6ST, SUCLG1, SEMA3D, EIF4EBP1, EPS8, CAV3, PDLIM1, BRINP1, SET, TFDP2, KCNN3, DMRT2, NONO, U2AF1, ANP32B, MT2A, BTF3, BCAP31, RUFY3, NAALADL2, TUBB4B, SUB1, HES6, RACK1, S100A11, ATP2B1, CETN2, LMO4, RPS13, MYBL2, MIMS2, MAD2L2, TMPO, TADA3, CENPF, G3BP1, FOXP2, ANKLE2, MSN, TRA2B, KIF5C, RPS27, ERVW-1, RSRC2, PIN4, PEBP1, IGFBP2, SIX1, HPRT1, MRPL35, UCP2, CCT5, XRCC5, RHOC, OLFM1, CDK6, CHCHD5, BAG1, IL11, ATP5MG, C1orf56, TTN, TMEM167A, BRWD3, TSC22D3, ATP6AP1, POLR2J, LOXL2, PSMB7

Column: 41467_2024_45902_MOESM7_ESM.xlsx-Tab8_Cluster_5_Dif_Genes-Supplementary_Data_4_Tab8_Differential_Gene_Expression_Cluster_5_v_Rest
Genes (754): ARF4, NKAIN4, ALDH1A3, SLBP, PARP1, TCF7L2, JPT1, RPS16, TARS1, B2M, OS9, TSNAX, IARS2, TAF7, MYT1L, BTBD6, DMRT2, HSP90AA1, S100A16, PDLIM7, ECM1, PRXL2A, PBX1, TMED3, KCNMB4, GNPAT, EMC9, AP2S1, CTSD, ARPC1A, CNP, RTN4, CAMK2D, RAI14, FN1, TFPI, FSCN1, LMO4, RBFOX2, CARHSP1, KANK4, ETV5, IGFBP2, RACK1, CDV3, PDAP1, CCN1, RFC3, MYL11, NR2F2, CALR, ASAP2, PLS3, CCT5, RCAN1, PRKDC, GLI3, ATP6AP1, TPM3, HMGXB4, PMF1, CMSS1, TCF12, CBX3, ENG, TBL1X, SMC1A, MCM4, ITGA1, IL6ST, TACC1, ALYREF, MRPS9, ITM2B, VAMP5, ELN, IGF2, PBK, IL13RA1, SRRM2, RND3, P3H1, OLFML2B, SOX6, SEPTIN11, TMEM160, GGH, PDLIM1, EIF1, C1orf35, SCRIB, ANAPC11, MDK, SERPINB6, MTPN, PON2, TSPAN3, HADH, RBBP7, DRAP1, IRS1, VDAC1, CENPF, RUNX1, SOX4, PRKAR1A, RNPS1, CAST, LUC7L, LRRN3, POLR2L, DIAPH2, COA4, PRDX2, SCAF11, TUBB4B, RPL9, CAV3, CANX, NECTIN2, SATB1, H3-3B, PHF3, MYH9, DTL, SERPINF1, PKN2, MEF2C, PDCD6, SEMA3A, METRN, EMD, NQO1, PXMP2, ARID4B, ERCC1, NHP2, TFDP1, TMED9, TMX3, PSMA7, RHOC, NOL11, COPS6, MMP2, CCDC59, FRMD6, H1-0, NDUFA1, BAX, UTP14A, CST3, ADAM9, ACTN1, EIF1B, CCDC80, NASP, ARMCX3, TCEAL4, ETS1, YPEL3, RRP15, FTL, PDE4DIP, ANK1, ITGA6, CLCN5, YBX3, CCND1, CTSA, GMFG, EBP, STMN1, MCAM, SRSF4, GNG4, MICOS10, DDR2, SRI, COX6B1, FHL2, TNNT2, GSTP1, NT5C, RSL1D1, TIMM8B, NONO, SYTL2, MAP7D3, TNC, GPATCH8, PPIC, TGOLN2, GGCX, BRINP1, THOC2, CITED2, CTNNBIP1, S100A2, RAB32, EIF4G2, S100A11, COX7B, RPL37, AURKA, TSPAN7, H3-3A, TAGLN, CDC34, LAPTM5, TXNIP, ADAMTS5, LRRC17, TPR, CCT3, SPTSSA, TSPAN33, MT-ND2, MZT2A, LAMP2, GLRX2, MLF1, SLC38A2, S100A13, LMAN2, TLE1, ARL6IP1, SMTNL1, TYMS, H1-10, SPARC, IDH3G, C1orf105, NGFR, RTL8B, ADIPOR1, FAM50A, KLHL23, MGST3, DNM3, MYBPHL, FKBP1A, KANSL1, HIRIP3, LGALS1, MCM3, PDZD11, BIRC5, IPO9, TPM1, WSB1, HYOU1, PHB1, C1QTNF2, SYF2, MYL6, TMEM97, ZWINT, BNIP3L, COX7A1, MME, RARA, NUCB1, GPX4, CAMK2N1, THOC6, GPM6B, RMI2, YIPF6, ITIH5, ACTC1, PDGFA, SNRPA, CFL1, EFTUD2, FUCA2, IGFBP3, C1QTNF3, RABAC1, PTPRF, TCEAL7, RBM25, UBE2S, MAGED2, TAF9, CCNB1, ITGA4, SF3B5, TIMP1, ZC3H13, MYL4, CCDC137, RNF113A, KCNH2, FUS, C8orf34, TNNI1, RARS1, ZFR, LBR, RNF126, SHC1, TRAPPC6A, COA3, LMCD1, ARPC2, FCRLA, YTHDC1, MRPS23, AURKAIP1, LUZP1, TOP2A, GNG11, SUPT16H, ASS1, COL4A2, SLC38A1, CENPV, CD81, RFC2, TTC1, UCHL5, TMEM183A, MYL1, DAB2, MYL12A, SUDS3, COMT, TUSC3, MFAP4, PFDN1, PARM1, TFAP2B, ATP6V0E1, PSMD3, RRAS, BTG1, FMR1, NEB, ACBD6, SOX8, RPL28, SAMD11, PLK2, DEPDC1, SRFBP1, FOXP1, NDUFS2, SVIL, SCRN1, FGGY, UBTF, RPS4X, PPME1, RPL19, HSPG2, USP1, LARP1, IRAK1, CHPF, PRMT1, CACNA2D1, ATAD5, KREMEN2, BEX1, NDUFAF2, BTF3, RAB5C, SNRNP25, PGRMC1, CTNNB1, PRUNE2, SIX1, KNOP1, MYO1E, LAMC1, MT-ND6, MRPS7, ITGB1, RBM39, C12orf75, TMSB10, SPCS3, CBX5, NCOA1, HS6ST2, PSMG3, NFIC, GNG12, AKR1C3, AIFM1, C1GALT1, SMAD9, SRA1, CBX1, CACYBP, PAICS, NFASC, PEBP1, GCA, NCOR1, FERMT3, UTP18, SUMO2, PXDN, PMEPA1, AKR1B1, ANLN, LIMCH1, RNF157, RPS12, HMMR, SDC2, ACSL4, HLA-A, UGCG, ATP5F1E, MMP3, ATP5MK, CAV2, ANXA5, METRNL, VAMP8, CDC73, AQP1, TLN1, PTBP3, FIP1L1, ZNF292, SMARCE1, KPNB1, CCDC43, SERPINE2, CSNK1A1, TLCD4, ANXA1, PTMA, PTTG1IP, LAGE3, SMC3, ALOX5AP, NPM1, LUC7L3, FITM1, RTL8C, COX7C, ATAD2, TP53I3, HSPA4, RPL39, LOXL1, PRRC2C, ERBB3, ASB5, DCXR, LRRC75A, MGP, MAGT1, NENF, ARL6IP5, HMGN3, PLEC, USP22, CSRP1, RRBP1, HES6, ID3, OST4, PHF19, PHACTR2, PTTG1, RALGPS2, CLTB, DBI, PSMB3, ELMOD1, PALMD, UQCRQ, PIN4, BCL11A, S100A6, SNAI1, HNRNPU, SNRPE, PPFIBP1, QPRT, DCP2, CLIC1, COL4A1, HINT1, LGALS3BP, TOX3, ELMO1, SUMF2, CHMP2B, SRP9, CD63, ENAH, COL5A1, TRAF4, NACA, MORF4L2, TPM4, PPP4R2, FLNA, PHLDB2, FSTL1, PIPOX, SV2A, EIF6, LMO7, DES, NUF2, ANTXR2, NDUFA2, ATP1A1, MT-ND4, HMGB1, IL32, RRM2, TXNRD2, STAC3, PITPNM3, VASP, PGF, MRPL23, MDH2, ADI1, TLE4, TMEM205, CIRBP, RSRC2, MCTS1, TIMCC, BAZ1B, GNAI1, DDAH1, LAMTOR2, UBE2E3, PSMD11, AP2M1, PGK1, MARCHF3, UROS, CALM1, CHLSN, RAC3, TTN, SMC2, COL3A1, NUAK1, ARCN1, BMERB1, TSLIG3A, TRNAU1AP, EDIL3, RHOBTB3, CRBN, H4C3, RPIA, SHISA9, SRD5A3, SSR3, NIN, TOP1, TTLL7, NAA38, TUBG1, CXXC5, MAP3K7CL, SUZ12, CDC20, PSIP1, DUS1L, PFDN2, RPL36A, RXRG, S100A10, DYSF, SART3, SQSTM1, JUN, ISOC2, TSPAN8, RPS26, SAP18, CYRIB, ISG15, EID1, PSMD8, TBL1XR1, TLN2, HNRNPC, NNMT, ARHGAP24, MT2A, BLVRA, NUCKS1, KHDRBS3, SACS, MARCKSL1, RNF187, OXLD1, ZCRB1, TUBA1C, RPL23A, SSR4, HNRNPH1, TXNL4A, HNRNPAB, PALM, EHD1, CCNI, REEP5, LOXL2, SH3BGRL3, RO60, GNG5, GLUL, ATP8B4, NIPSNAP2, EIF3K, FHL1, MAN2A1, SLC25A5, STK17B, NTM, NDUFB11, EPS8, MSN, KDELR1, ADGRL3, DDIT3, WDR18, EIF5A, FSAF1, SNRPD2, THRAP3, DKC1, EZR, PPDPF, SEPTIN9, AHNAK, MRPS12, SSRP1, NANOS1, CCDC85B, HNRNPDL, C1orf56, RASSF4, MACF1, HDGF, NT5C3B, REXO2, TCEAL9, KPNA2, HNRNPD, HMGB2, RNASEH2A, HIGD2A, MCM7, GTF2I, MED16, PHF6, AXL, MAZ, IL1RAPL2, PRKX, TKT, RPL10, RPS23, LRIF1, PDLIM2, FADS3, FNDC3B, CHRNA1, RPS14, TNFRSF12A, ATP5MG, VMA21, SUB1, ARF5, MYOG, ANXA2, RPS15A, TPT1, TNNT1, CD163L1, SERPINH1, STC2, BOD1L1, VIM, PRELID1, TNPO1, COPRS, MZT2B, PALLD, CLSPN, KMT2E, SRSF11, BRK1, NME4, SERPINI1, PITX2, KYAT3, TMPO, ACTG1, C12orf57, TMSB4X, CEP112, NSA2, BCAP31, USP11, SLC25A6, SEC61B, TSPAN4, ABAT, FAM89A, SYNE2, FBXO17, TAGLN3, NDUFS6, CARD10, COPS3, IMPA2, HSD17B10, NAA10, MRPL55, SRSF7, ATOX1, EIF1AX, NT5DC2, HDAC5, TOMM20, ATP2B1, ARHGEF2, SHISA2, RPL13A, FGF8, RFC1, EPB41L3, SLC1A5, CD151, PCLAF, UBE2T, AP3S1, SRRM1, HACD3, ATOH8, MAD2L2, MYL12B, PHGDH, FAM133B, IGF2BP1

Column: 41467_2024_45902_MOESM7_ESM.xlsx-Tab9_Cluster_6_Dif_Genes-Supplementary_Data_4_Tab9_Differential_Gene_Expression_Cluster_6_v_Rest
Genes (253): HMGN3, RBM24, MYL1, MYO10, IGFBP2, CDV3, SEMA3C, MYOZ2, CAP1, TKT, HMGN2, ANKRD1, PALMD, TUBB6, PDLIM5, DMPK, CDKN1A, MYT1L, ALDH1B1, TNNT1, DST, DCX, CSRP3, MEF2C, TNNC1, BIN1, ARLN, PPME1, FN1, IL32, SNRPD1, ASB5, HSPE1, CFL2, NEXN, RTL8C, PRDX6, MT2A, MAP4, H2AZ1, CLTA, TSPAN33, DES, HMGB1, SSR3, NECTIN3, SPTBN1, FBL, MDK, RBFOX1, KLHL41, CRYAB, MZT2B, RARRES2, AKAP9, KREMEN2, AK1, CPA5, CLSTN2, CASQ2, CHRNA1, WWTR1, LRRC75A, HSPB3, ZNF106, NUAK1, TPM2, ARPC1B, CCND1, H2AC20, MACF1, ACAT2, FRMD3, PLEKHA4, CARHSP1, ABLIM1, TPM1, H3-3B, FLNA, EIF4EBP1, RUNX1, FLNC, TUBA4A, COBL, RBM39, HRC, ARL6IP5, CNN3, XRCC4, HMGB2, BAX, TACC1, LRRN1, H4C3, VASH2, PMEPA1, NDC80, RTN4, FNDC5, NES, PDLIM4, FILIP1, SPTAN1, H1-2, GYG1, TRIP6, CTNNB1, MYL6B, EHBP1L1, FOLR1, MYBL2, SNX18, DYSF, NNMT, COX6A2, RYR1, ATP2B1, DCLK1, SOX11, SEC61B, MRAS, PAFAH1B3, U2AF1, SVIL, TAGLN, NEB, ARPP21, ARMCX6, ANKRD29, UBE2E3, TNNC2, ACTC1, RBFOX2, SMPX, RAB13, SNRPG, MAP3K7, PSIP1, TULP4, AQP1, S100A6, ATAD2, FRAS1, USP18, CSRP2, TYMS, LIMA1, ASS1, PDLIM7, ID3, MAP1A, TNNT2, CALM1, RIOK3, VAMP5, UGP2, SRPK3, GPC1, HNRNPD, MYL4, CAV3, PTMA, HSPB2, ALPK3, ENO3, CYB5R1, MYBPH, TTN, MSN, HNRNPC, TXN, MYOG, JOSD2, AKAP6, FTL, ACVR2A, TUBA1A, RSRC2, TLCD4, RAB32, SRSF9, FITM1, GYS1, TNNI2, IFITM2, SELENOW, NCAM1, CALM2, LMO7, NAV3, JPT1, ANP32B, PITX2, HJV, MYL11, TNNT3, VCAN, MYH3, PCLAF, SHISA9, GSTO1, SNRPB, LMNA, IGF2, SRSF7, CAVIN4, TMSB4X, SCN3B, TNNI1, ACTG1, PTBP1, MYBPC2, DSEL, SIVA1, LMOD3, MAP3K7CL, TPM4, FXR1, TUBA1B, SYNPO2L, TRIM55, JAK1, ABL2, MYMK, BCAT1, ITGA6, PDLIM3, KIF1B, PRUNE2, PTPRD, STATH, RASSF4, SHD, WDR54, TCAF1, JAM3, HMGN1, DBN1, COL19A1, ARHGEF6, FBXO5, RND3, SERPINF1, S100A10, S100A2, SMYD1, CAP2, SIRT2, PHLDB2, IGFBP3, COL3A1, RRM2, CKB
